Paper: PMC6930370
Gene lists read by software from the paper's tables and supplementary files (Rummagene). Names were converted to human gene symbols, whatever the organism studied; row order is not kept.

Column: ijbsv16p0085.nxml--CSDE1
Caption: assay, approximately 3000 genes were significantly differently expressed, among which were 38 RBPs (Table **1**)  RBPs that are significantly differently expressed in the GEO dataset No. GSE3548TRMT2AHNRNPA0LARP6TUT1YTHDC1U2AF2
Genes (6): RAVER2 LARP7 HNRNPC FMR1 SNRPN PCBP3

Column: ijbsv16p0085.nxml--DAZ2
Genes (6): MYEF2 PPIL4 FUS PNO1 TLR2 PARP14

Column: ijbsv16p0085.nxml--DAZ2_1
Genes (6): PPARGC1A RCAN2 ESRP1 PABPC5 RBM47 CHERP

Column: ijbsv16p0085.nxml--DAZL
Genes (6): HNRNPM ZNF74 KIN MEX3C SYNCRIP TRMT1

Column: ijbsv16p0085.nxml--THUMPD1
Genes (6): YTHDC1 U2AF2 TUT1 TRMT2A LARP6 HNRNPA0
